Paper: PMC5533289
Gene lists read by software from the paper's tables and supplementary files (Rummagene). Names were converted to human gene symbols, whatever the organism studied; row order is not kept.

Column: nihms879218.nxml--Target_gene
Caption: identified in OA joint tissues, and one gene may be regulated by several miRNAs (**Table 1**)  Summary of differentially expressed miRNAs and their target(s) in OA cartilageADAMTS4ADAMTS5Bcl2COX2DR6Est-1FOXC1GDF5HADC2HDAC4HMGB1IGFBP-5IKBalphaiNOSKPNA3MCPIPMECP-2MMP-13NF-kappaB1PIK3R1SDF1SHMT-2SIRT1SMAD3SMAD5SOX9SYVN1TNFαTNFRSF11BTRAF2
Genes (21): ADAMTS4, ADAMTS5, CXCL12, FOXC1, GDF5, HDAC4, HMGB1, IGFBP5, KPNA3, MMP13, MT-CO2, PIK3R1, SIRT1, SMAD3, SMAD5, SOX9, SYVN1, TNFRSF11B, TNFRSF21, TRAF2, ZC3H12A
